Source: Rummagene, which extracts columns of genes from supplementary tables. Genes are given as human symbols even where the study used another organism, and not in the table's order.

Genes (118): ABAT, ACADVL, ACOX2, ACTN3, ALB, ALDOA, ANGPT1, AP1S2, AQP4, AQP7, ARID5B, ASNS, ATF3, ATP2A2, BANF1, BDKRB2, BIVM, CD2AP, CDHR1, CHAC1, CHRNA9, CLCA4, CNTFR, COL11A1, CRIM1, CTSF, CXCL2, DBT, DUSP1, ENAH, ENHO, ERGIC3, ESF1, EXTL1, FABP3, FGF1, FH, FHL3, FOS, FOSL1, GLCE, GOT1, GPX2, GSTCD, GYS2, HBEGF, HIF1AN, HOXD1, HSPB1, ID1, IDH1, IDI1, INTU, IRX3, ITGB6, ITPR2, KCNC1, KIAA0408, KLF2, LOXL4, LRRN1, MAFF, MAL2, MMP25, MYH7B, MYL6B, NAAA, NANOS1, NCEH1, NDUFC2, OCA2, PADI2, PANK1, PDZD9, PIK3R1, PIK3R3, PLEK, PLEKHB1, PLEKHH1, PLIN1, PLIN5, PLN, PNMT, POLR3GL, PON2, PPP1R1B, PPP1R3C, PRKG1, PTPN3, RASSF9, RETSAT, RFLNA, RIPOR2, RND3, RPL27A, SCD, SDR16C5, SLC1A4, SLC4A7, SLPI, SORBS2, SOX9, STAC, STC2, STEAP3, STK26, TBX3, TECRL, TEX9, TF, TFRC, TP53INP2, TRIP10, TTC9, UBE2D2, VASH2, XIRP1, ZDHHC6
Column: pone.0099720.s006.docx-0-Table_S5_Differentially-expressed_genes_identified_between_extreme_groups_High_and_Low_for_fatty_acid_composition_in_muscle_1; pone.0099720.s006.docx-0-Table_S5_Differentially-expressed_genes_identified_between_extreme_groups_High_and_Low_for_fatty_acid_composition_in_muscle_2; pone.0099720.s006.docx-0-Table_S5_Differentially-expressed_genes_identified_between_extreme_groups_High_and_Low_for_fatty_acid_composition_in_muscle_3
Caption: A total of 131 genes (**Table S5**)  Differentially-expressed genes identified among extreme groups (High and Low) for fatty acid composition in muscle.(DOCX)  Click here for additional data file

Paper: PMC4057286
